Paper: PMC12415547
Gene lists read by software from the paper's tables and supplementary files (Rummagene). Names were converted to human gene symbols, whatever the organism studied; row order is not kept.

Column: RA-015-D5RA05149E-s001.pdf-4-Function
Genes (5): ACKR2, DIO2, F2, F3, UBA7
